Paper: PMC6864933
Gene lists read by software from the paper's tables and supplementary files (Rummagene). Names were converted to human gene symbols, whatever the organism studied; row order is not kept.

Column: ol-18-06-6017.nxml--Gene_name
Caption: with improved metastatic relapse-free survival compared with patients in the respective low expression groups (**Table III**)  Prognostic association ARHGAP family gene expression in breast cancer between and metastatic relapse based on bc-GenExMiner analysisARHGAP4ARHGAP6ARHGAP7ARHGAP8ARHGAP9ARHGAP10ARHGAP11AARHGAP14ARHGAP15ARHGAP18ARHGAP19ARHGAP23ARHGAP24ARHGAP25ARHGAP29ARHGAP30
Genes (16): ARHGAP10, ARHGAP11A, ARHGAP15, ARHGAP18, ARHGAP19, ARHGAP23, ARHGAP24, ARHGAP25, ARHGAP29, ARHGAP30, ARHGAP4, ARHGAP6, ARHGAP8, ARHGAP9, DLC1, SRGAP3
